Paper: PMC5511103
Gene lists read by software from the paper's tables and supplementary files (Rummagene). Names were converted to human gene symbols, whatever the organism studied; row order is not kept.

Column: main.nxml--Symbol
Caption: differentiation, with a minimum change of 5% methylation between week 0 and week 4 (**Table 1**)  Differentially Methylated PositionsHNF4AGDF7TPRG1CEP85DHCR24DIRC3UBE2IF2GAKAZGP1P1SERPINA1TMEM254C12orf75CHI3L1CAND2SBNO2SCAMP5HDAC4CDC42EP3UBE2E2ZNF407METDNAH8CD96CPT2TASP1PTPRKGABRR2AP4B1-AS1RNU5E-1ZMIZ1-AS1TRIM26
Genes (27): C12orf75, CAND2, CD96, CDC42EP3, CEP85, CHI3L1, CPT2, DHCR24, DNAH8, F2, GABRR2, GAK, GDF7, HDAC4, HNF4A, MET, PTPRK, SBNO2, SCAMP5, SERPINA1, TASP1, TMEM254, TPRG1, TRIM26, UBE2E2, UBE2I, ZNF407
